Source: Rummagene, which extracts columns of genes from supplementary tables. Genes are given as human symbols even where the study used another organism, and not in the table's order.

Genes (907): NSMF FAM76B E2F7 IRAK4 EPB41L4A LDLR NOD1 FNDC3B YY1 KIF22 CDKL4 ROPN1L FZD6 DLX3 IFT140 MLLT3 EPHX2 DNAH2 RFXANK CELF3 HMG20B P3H3 RND3 VPS52 RAPGEF1 BCL7A LRRC73 MICAL2 DNAJC27 FAM161A PARD6B TTC39B DNAI7 FAM50A ZMYND10 ANXA9 LRRC34 SAXO6 PFDN6 ERI1 EFCAB5 IFT172 LRRC71 GMPR2 KIF1B CRYBG3 HS2ST1 SCLT1 NXN CARMIL1 PDE4DIP HHLA2 GPANK1 EEFSEC FRY MYCBP ABLIM1 ANKS3 PLK3 GATAD2A RABGAP1L ZNF585A RNF32 RAB27B RHOBTB2 CREBZF ARHGEF18 EXD3 BDH1 VASN WDR77 IRS2 KPNA4 AHI1 CTCF B3GNT5 ASB7 TM4SF18 USP53 PLOD3 A2M CCDC60 TMC5 MVP PRKCA KRT222 MYL6 AK1 RIMS2 PRDM14 DLL1 TTC21A USP42 SANBR PDE4C OVOL1 AGBL2 MORN3 EIF1 DNAAF10 SKIC3 MROH1 LPIN2 SOX11 CNNM2 ARNT RABL2B MFAP3L EGFR UBQLN4 PLEKHG7 IFT80 SAXO4 FHDC1 LPCAT3 LRP2BP USP2 USP43 SH3GLB2 MRPL1 NIPAL1 GTF3C2 SIK2 CPSF1 SLC2A1 LAMA5 SLC35D4 EVPL RSPH10B EIF2AK1 PWWP2A SACK1G COA7 TUBE1 BMAL2 DLEC1 N4BP3 ARHGEF10L CDC14A ATP2A3 SLC7A5 FAM169A CADM4 FANCD2 TEKT2 DCTN4 DNAH8 ABCA1 WASHC5 ARID1B DNAH7 ZNF346 TNRC18 ITGB3 CYP27A1 ALG14 ABR CTC1 AK9 SPEF2 DNAAF11 DIXDC1 CCDC15 ADARB1 ANKFN1 PRR5 OSBPL2 TTLL5 PPP4R3B SCN5A BCL7B MOK SKIC8 TIPE2 MALT1 TBCCD1 COL18A1 DENND5B SH2D3C TBC1D9 CERT1 DNMT1 HOXA3 RBM26 MID1IP1 MGAT4A SESN3 SNX13 SLC43A2 BEND5 TTLL7 CACNB2 NCAM1 TPRN ANK3 ABCC3 LMNA MED10 RASEF TMEM209 LARP1 TEP1 TBR1 MVB12B TSPAN33 KATNAL2 TMEM67 TEKT3 ITPR3 CCDC85C TBC1D7 CFAP58 S1PR2 TFAP2A ELF1 AMOTL2 SLC25A29 GNS FBRSL1 PTP4A1 HADHA SEMA5B SURF4 GPCPD1 DPY19L3 BGN ARRDC3 IFT54 FREM3 HNRNPH3 ARHGAP45 RAB36 DNAI3 EIF4E2 DRC11 NSMCE2 IFT81 GALNT4 SLC12A8 IRF2BPL SDC4 SLC4A7 CA7 RANBP3L AKR1C2 SYT5 DNAL1 TBC1D2B EPHX1 POLR2K TTC39A DNAH3 HSPH1 ABCA5 PALLD DKK1 ARL4C DHRS3 OSBPL9 TRPM4 SLC19A1 CEP112 CHD9 DLGAP5 GMPPA ZNF654 FMN1 ANTKMT BMP3 CHST14 SPSB4 SYNE2 CLPP SMAD1 CCDC39 EHBP1 HNRNPDL SPRY1 EPHB3 TTLL9 SLC25A24 ABCC1 POLR2F KIAA0319L DCDC2 PHYHD1 SRC HERC1 TIAM1 IFT25 NEMP1 LTN1 DDIT4 MAP7 PLCB3 RNF157 TRIM65 ADAM9 DYNC2I1 OGFR SACK1D FAM174A ZEB2 ODAD3 TTC7A LMCD1 DZIP1L ACSL1 EFHC1 SHROOM1 NUFIP1 CCDC12 KIAA0586 TTLL13 CFAP44 LIPG UBA5 TIPE3 CYB5B PLXNA3 AP3B2 CIC EPHB1 NOTCH2 RREB1 WDPCP DRC7 TTBK2 ZFAND5 CEP68 MYOF ITGA5 TNFRSF21 WDR35 LRRC9 PHF23 GMEB2 PIP5KL1 DAG1 POPDC2 FOXC1 ELMO1 WNK1 UPF1 RASSF8 DOP1A RNF224 CNTRL TET3 CXCL12 CFAP251 ZNF593 ACAP3 DNAL4 ARID3C DBI CRABP2 PPP3CA MBIP KIZ BECN1 CFAP70 MYCBPAP KDM5B CCDC78 CRAMP1 SLC2A13 NSD1 PTPN6 USP25 MSI1 LSM4 SPAG17 SRSF7 SLC22A23 NCAPG NME5 TENT5C SYF2 ACY3 EBP MSX1 PFN2 ODAD2 SH3TC2 CIMAP1A CHKA TEX26 ITGB6 RHBDL3 STK16 SPHK1 ELMOD3 MAP2 PSIP1 HSPG2 TULP3 LY6G6C PFKP NFIL3 DENND2B CEP164 SLC39A9 TRIM13 SCNN1G DRC8 RFX2 STK33 GLB1L2 MYT1 KIF9 CDKN1B PDIA6 TMBIM1 SLC26A11 LCP1 TADA2B PYGO2 SH3RF1 GALNT5 ETAA1 MEIS1 RAP2C STON2 IRF3 KIAA1191 BLM WNT3 SOWAHA TRIM45 CCDC63 EPHA4 RASAL2 CDC25B TIAL1 RASGRP4 SACK1A SPECC1L ORC4 CDK5RAP3 MCC ZFP36 BAHD1 CARS1 HS6ST1 KLF2 SLC35D2 POF1B CAST ATP11A STXBP5L LRRC46 DNAAF1 TEAD4 DYNLT5 TRIM37 EGLN3 NPHP4 ANKRD35 LRRC61 SPEF1 C1D VAV2 CACNB1 UBP1 ELMOD2 TXLNA GNE EFHC2 SLC17A9 CCDC146 PRDM1 JUN CCNA1 FLNA ZSCAN29 NUBP2 ATG9B NEK10 FANK1 DNAJB14 SMPDL3A TMED7 H1-0 RNF183 ESYT3 DNASE1L3 ANKRD45 ZFHX4 PTPRZ1 WDR93 SPG7 IL17RD KLHL41 PHF5A RASSF1 MPRIP SSX2IP SLC4A1 SRRM2 DEAF1 ADCY6 NKX2-3 ANXA2 PKP2 WTIP MTMR11 WDR19 TNK2 CCDC87 CNNM4 MPV17L2 PLEKHA6 SLC41A2 SLC22A5 TGIF1 LRRC58 HYDIN ENOX1 FDPS EEIG1 RRP12 PLXNB3 MCRIP1 TMEM38B MTF1 PTCH2 CCDC102A FBRS BIN3 SPARC VWA3B PLCB4 DNAAF19 SPEG EIF4G1 TNS1 ZNF420 UBE3C CHCHD4 TTC9C PNPLA3 MEST CFP AMOT SPATA18 GAS2L2 PNKD DCUN1D5 FAM184A SEMA6A ARPC1A GRB7 GOLM1 RAB28 DCDC2B HAND2 DNAJB9 RBMS2 PDGFRA PHLDB3 HIPK3 PRKCB DNAH5 HCFC1 HDX TMEM238 SLC25A45 TACC1 SPINT1 MGAT1 OIP5 PACRG JMY SLC5A6 PEAK1 FGFR1 PIF1 NR4A1 RAD54B CPSF7 WEE1 KIAA0513 LPCAT4 CCDC33 HDAC10 FBXL13 KAZN ARHGAP6 MDH1B RGS22 NTF4 ADAMTS12 LPGAT1 RGS12 TMEM203 PRIMPOL GALNT7 ADCK5 C1GALT1C1 GLO1 ABCC5 LAYN CDKL5 FGR MAPK6 AGTPBP1 VWA3A ZFYVE28 CCSER1 ADORA2A ALDH4A1 WDR88 NFE2L2 GRK6 SPTSSB TXNDC5 CDK13 PPP4R4 APLP1 KLHL36 NEXN EPHA2 PLD1 AVPR2 LIPA AFAP1 NPEPPS GCOM1 FIGN ZBED4 FAM81B CNPY2 SORT1 SIX2 PSD4 FBXO43 PELO MYO5C KLHL25 GGNBP2 NSG2 CHMP1A IFFO2 RAB3A UNC119 BMAL1 MREG SPRED1 RO60 SNX31 EFHD1 PPARGC1A GPR37 WDR5 EFCAB7 VSTM5 FURIN SNRPG SPRY2 NUMBL CIBAR2 AP4E1 RNFT1 ZBED6 TEX9 CFAP65 EFCC1 PRR11 SHROOM3 SESTD1 PTPN12 HSD17B12 REC8 USP1 MMP14 LRRIQ3 ACO2 GSE1 CARD11 KCNK1 AIFM3 DVL3 NCALD PTGR3 MEGF8 HK2 SHANK2 SLC25A34 LRRC23 PEMT CDC25C WNT6 ADRA2C IGSF9B SPSB3 PDE9A GRAMD4 STIMATE PTBP3 ARHGAP42 SOD3 SLIT2 TTC22 IQSEC2 SH3GL1 TTC6 PM20D1 RCC1L DR1 GORAB CCPG1 IFT88 IKZF2 RBL2 SPTBN2 KLHL22 ZC3H3 MAN1A2 ARL6IP1 CIMIP2B CAPN13 DIS3L2 SYT7 DNAH1 TMEM64 PTPRD CROCC DLG1 MXD1 CCDC169 CARTPT SSTR5 AKR1B1 LRRC63 RPGRIP1L RP1 GLI2 RSPH3 LYPD6B ATP13A4 SOWAHB CFAP36 COQ8B EEIG2 DISP1 MAGI1 RBBP8 TCTN3 ELAVL3 RIBC2 KCNRG PIM3 HEXIM1 PRICKLE3 FHL3 TBC1D5 RELL2 HHIPL1 TUFT1 SEMA4D NTN3 LTBP1 DAGLA ITPRIP RER1 CCDC83 SPATA13 ETV3 MOCS3 SYNE1 TRPV6 ZNF577 TIMCC FAIM CETN3 KMT2E SP7 CYCS SCUBE2 TRARG1 LRTOMT CC2D2A FRMD4A DBF4B ZYG11B BBS4 SERPINI1 MRPL45 TRPV5 RNF223 ZC2HC1A CERS3 HCK TFIP11 ULK2 NRG1 DCP1B TMCO1 KLF13 UGCG TUT4 DLX4 PFKFB3 GRB10 NEK5 ZNRF1 DPP9 IGF1R RABEPK TANC1 ATF6 KLHDC7A UBA2 ALCAM XRRA1 LRRC43 TMEM63B CCDC150 RIBC1 CCT2 GAB3 SETDB2 MNS1 CPSF4 NAA30 SPATA4 COL9A3 P3H4 POC1B KIAA1217 AXDND1 JKAMP IL17RE TEKTL1 PLEKHA7 UQCRQ LMTK1 PIK3R6 PLEKHM2 TMEM185A CHD2 NHSL2 WWC1 FNBP1 AAMP ARMC3 FSIP1 ABCA3 STIP1 CERKL GALNT18 CFAP45 PAX2 CEP57L1 TSPAN4 SLC30A6 RGS2 DUSP5 PITX1 AGR2 FGD6 DAP3 ELOA PAQR5 HTT MAST3 TMEM18 NWD1 FES DRC2 HSF1 LYSMD4 GAL3ST4 ANKMY1 MEX3B PDP2 PPA2 ARFGAP3 THEM4 TRMT6 MEIS2 SLMAP CXADR CFAP97 P3H2 SPTAN1 NCOA1 KIF1C FGD3 ETV1 SLC27A2 KANK3 GPR156 EGFLAM ITPKB GSK3A WDR49 ABHD16A DIMT1 BIRC7 GBA2 MXI1 FBXL22 ZBTB21 ENO4 CFAP184
Column: elife01439s001.xls-RFX2_rnaseq_chip_DirectDE_final-GeneName
Caption: supplement 3 (p≤10−6, hypergeometric test). The intersection of these two experiments defined 911 genes (**Figure 2—source data 1**)  911 genes corresponding to the directly regulated downstream target genes of Rfx2.DOI: http://dx.doi.org/10.7554/eLife.01439.005

Genes (879): PLEKHA6 TEKT2 VWA3B EPHA2 VWA3A LARP1 P3H4 SESTD1 ALDH4A1 UGCG UNC119 ZNF654 ZFP36 CIMIP2B TRPM4 EFHD1 CARS1 ABR PAX2 EIF4G1 DCP1B ENO4 EIF4E2 FGD3 DVL3 HADHA NSG2 CFAP251 ADAM9 SLC35D2 EHBP1 SDC4 TRIM13 PKP2 DNAH2 PIP5KL1 CYP27A1 SLC22A23 ABLIM1 SMPDL3A DNAH1 PM20D1 GBA2 LSM4 EXD3 PFKP AGTPBP1 TEX9 PIM3 PPP4R4 BBS4 PLCB4 WNK1 NUFIP1 DCTN4 RABL2B EPHB3 KLHL25 EPHA4 ODAD3 ERI1 GALNT18 CLPP AP3B2 GPR156 EPHX1 C1D CELF3 STIMATE CCDC102A MXI1 SPEG DNAAF11 ZNF346 SOD3 KIAA0319L HDX KLHL36 ABCC1 POLR2K RGS12 SPTSSB ZNF577 TMEM63B DNAI7 SOWAHB MEIS2 HS2ST1 TIAL1 DR1 RASSF8 GATAD2A PNPLA3 SSX2IP ANKFN1 PTGR3 ELMOD2 ELF1 CCNA1 RBMS2 HSPG2 OIP5 LPCAT4 FRY N4BP3 CAPN13 TSPAN33 SH3GL1 SLIT2 PPA2 ABCC5 SLC26A11 LPGAT1 ZFAND5 CNNM2 KIF1C IQSEC2 CCDC85C RNF223 GPCPD1 SH3TC2 CEP112 HSPH1 SCLT1 DNAH8 ITGB6 FAIM NHSL2 DLGAP5 MSX1 EPB41L4A ADAMTS12 WDR88 LTN1 SLC5A6 PLEKHG7 GPR37 PWWP2A TNFRSF21 KIAA0586 LPCAT3 ABCA5 PRDM1 ZNF593 EGLN3 MYCBPAP SPECC1L TXNDC5 GRB7 LRRC58 ITPRIP DNAAF10 RFX2 SP7 ZBED6 TIMCC CCDC12 SAXO4 CARMIL1 DNAJB9 CADM4 EIF2AK1 STK33 KRT222 APLP1 MVB12B EEFSEC CREBZF KLHL41 WTIP TMEM64 RSPH10B HDAC10 RAB27B ALCAM CIC IRS2 PTPN12 KIZ IL17RD ZYG11B PITX1 OGFR TENT5C A2M FMN1 ODAD2 TXLNA MGAT4A PSD4 RP1 SRRM2 TFIP11 NME5 PLCB3 FBRSL1 TGIF1 H1-0 SLC7A5 HCK SLC35D4 SANBR TMEM18 FNDC3B RIBC2 NIPAL1 KPNA4 RNF157 TMCO1 CACNB2 TUT4 SCNN1G FHDC1 EFHC2 TBC1D2B DNAJB14 BIRC7 BMP3 RGS2 ARNT MOK TIPE3 FSIP1 CHD9 SPATA18 SCN5A FAM184A DEAF1 TTC22 CDKN1B CDK13 TMED7 BIN3 CC2D2A NEXN RBL2 RHOBTB2 SLC4A7 ENOX1 ZBED4 PLOD3 PRR11 PLEKHM2 SACK1D RAD54B MAP2 KLF2 P3H3 SLC43A2 DPP9 CDKL4 LRRC61 MBIP CFAP58 EBP DLEC1 HNRNPH3 IFT140 SEMA5B DYNC2I1 POPDC2 PRKCA SPG7 MYL6 DLG1 SACK1G TRIM45 TTLL7 IFT172 DNAL1 FAM161A USP25 MGAT1 SIX2 RNFT1 SACK1A PTPN6 NR4A1 FGR RNF32 ARHGAP42 TMEM38B PLD1 NOD1 HCFC1 DNAI3 HHIPL1 ACY3 FES MYOF WDR35 ANKMY1 TTC39B YY1 KLF13 LIPG IRF3 MTF1 USP53 TMC5 ALG14 MEIS1 SLC19A1 CHCHD4 EEIG2 COL9A3 MRPL1 LYSMD4 SAXO6 MFAP3L NSMF DNAAF19 SLC22A5 SESN3 C1GALT1C1 CCT2 KAZN ABCA3 TBR1 ETV3 SH2D3C NCOA1 RAPGEF1 SPRY1 TEP1 RAB28 MAP7 ANKS3 GAB3 PRIMPOL KLHDC7A TNRC18 PDGFRA ELMO1 ZBTB21 RASEF PDE4C TET3 LIPA MPRIP MDH1B BMAL2 LRRC23 IGSF9B ANKRD45 RHBDL3 SPATA13 ETAA1 RAB3A PPARGC1A UPF1 RFXANK CDC25B HHLA2 SLC4A1 BEND5 ITGA5 ARFGAP3 HEXIM1 UBA2 CCDC78 LRRC51 MREG ABCA1 SETDB2 EFCAB5 LMNA CFAP36 LDLR DIXDC1 SPAG17 FBXO43 ARL6IP1 DNASE1L3 TMEM238 HAND2 GMEB2 USP2 TM4SF18 PTPRZ1 ZC2HC1A TRIM37 EVPL VASN CERKL FBXL22 NCAPG ATG9B S1PR2 RBM26 ARHGEF18 RASGRP4 PLXNA3 MAST3 LTBP1 CHD2 CARTPT USP42 THEM4 GNE KIF22 VAV2 UQCRQ SLC12A8 PFDN6 DNAJC27 NCAM1 DCDC2B CETN3 RND3 PALLD FAM81B MOCS3 ANXA2 CRABP2 FAM169A WNT3 RAB36 WDR77 GALNT4 PRKCB MAPK6 CCDC63 LAYN PTP4A1 ARMC3 TSPAN4 EFCAB7 PEAK1 KCNK1 TMEM203 UBP1 SPATA4 RAP2C MYZAP COL18A1 LRRC63 IFT88 IGF1R TIAM1 CXADR LAMA5 IRF2BPL HERC1 DRC8 TTC9C CRYBG3 LCP1 DENND2B FOXC1 TTLL9 MCRIP1 MPV17L2 CNNM4 TRARG1 ANK3 CCDC146 NXN RSPH3 AMOTL2 KCNRG SPSB4 MEGF8 WASHC5 GMPR2 CYCS TEX26 NRG1 EFCC1 IRAK4 NKX2-3 ARPC1A GLI2 SNRPG PLXNB3 NFIL3 IFT81 IFT25 SORT1 ADARB1 PHLDB3 SIK2 PSIP1 ACO2 PDE4DIP AFAP1 ZNF585A PACRG CHST14 ZMYND10 CEP68 GRK6 EIF1 ARID1B CFAP44 SKIC3 ABCC3 NPHP4 FLNA HOXA3 BGN DISP1 SLC27A2 LRRIQ3 SPRED1 AP4E1 CFP COA7 ELMOD3 CRAMP1 MYO5C FAM174A IL17RE DKK1 TTC7A CDC25C SLC2A13 LRRC46 NSD1 CCDC169 WNT6 SH3GLB2 PEMT RABEPK DCDC2 PNKD TADA2B PPP3CA ARRDC3 NSMCE2 ZNF420 CFAP97 GSK3A NFE2L2 DNMT1 GALNT7 POC1B CERS3 ATP11A SOX11 FRMD4A DAG1 HNRNPDL BDH1 SLC17A9 TNS1 RREB1 USP43 TNK2 NEK10 HS6ST1 SYNE1 ARHGEF10L CHKA TACC1 AAMP WDR93 TEKTL1 ZEB2 SLC2A1 POF1B SLC30A6 CNTRL WDR49 XRRA1 MID1IP1 SEMA6A CFAP65 TUFT1 HIPK3 BLM RER1 FIGN JUN TRMT6 UBQLN4 TTLL5 PTPRD RNF183 SLC41A2 MVP CAST RASAL2 CCSER1 CFAP45 DENND5B PFKFB3 SHROOM3 TTC21A MAGI1 KDM5B SRC DHRS3 IKZF2 SLMAP ATF6 NEK5 SHANK2 PDP2 ATP2A3 FANK1 CNPY2 HYDIN ZSCAN29 FGD6 MXD1 EGFLAM DPY19L3 CACNB1 POLR2F ITPKB PAQR5 SYF2 TEAD4 CFAP70 OSBPL9 GNS CCDC33 GAL3ST4 MICAL2 DZIP1L KMT2E PYGO2 TANC1 CXCL12 RIMS2 PHF5A GOLM1 AHI1 RO60 ANTKMT ZC3H3 USP1 TBC1D9 KIAA1191 TMEM67 SYNE2 LRP2BP SPTBN2 SHROOM1 MYT1 NUBP2 FBRS DOP1A GRB10 AK1 SPSB3 NTN3 DIS3L2 TCTN3 IFT54 EPHX2 SPARC MCC ASB7 RRP12 LRRC43 BCL7A FURIN B3GNT5 CARD11 ARHGAP45 WDR19 DRC11 CCDC150 DAP3 MMP14 ROPN1L SKIC8 LMCD1 TTBK2 ITGB3 EFHC1 CA7 EEIG1 WEE1 RIBC1 SLC25A45 CTCF ARL4C ACAP3 OVOL1 CEP57L1 DRC7 DYNLT5 CIBAR2 TIPE2 ESYT3 SEMA4D FAM76B STK16 SNX31 STXBP5L DDIT4 PLK3 AKR1B1 JKAMP AMOT AK9 PHF23 BECN1 GRAMD4 DRC2 FNBP1 PLEKHA7 SMAD1 CPSF4 IFFO2 CCDC83 NPEPPS GSE1 NWD1 CHMP1A PTBP3 MSI1 SYT7 GORAB HSD17B12 MED10 GLO1 RNF224 WWC1 LRRC34 ANXA9 PRDM14 MYCBP PDIA6 DNAH3 CCDC87 KIAA1217 SCUBE2 RELL2 ATP13A4 CEP164 ULK2 TMEM209 SPHK1 ZNRF1 DLX3 GLB1L2 CCDC60 CROCC RABGAP1L SPINT1 GALNT5 VSTM5 TULP3 BMAL1 MORN3 SLC25A29 ORC4 ARID3C DNAH5 PFN2 LRRC71 TEKT3 PARD6B DBF4B RPGRIP1L RGS22 MLLT3 CYB5B CCDC15 SERPINI1 FAM50A PRR5 OSBPL2 SH3RF1 CFAP184 TMBIM1 CERT1 SSTR5 EPHB1 EGFR AGBL2 AIFM3 PDE9A CPSF7 SPTAN1 P3H2 ARHGAP6 ACSL1 RBBP8 GTF3C2 PRICKLE3 ZFHX4 TFAP2A MALT1 CDC14A SRSF7 FZD6 KIF1B SYT5 UBE3C SPRY2 DNAH7 LRRC9 DIMT1 E2F7 REC8 LRRC73 KIF9 CCPG1 WDR5 LPIN2 BAHD1 UBA5 DUSP5 ITPR3 PTCH2 PELO KIAA0513 FREM3 NCALD LMTK1 GMPPA MEX3B ELOA HK2 STON2 ZFYVE28 SLC39A9 JMY MNS1 FHL3 COQ8B KATNAL2 IFT80 WDPCP AVPR2 ADORA2A RANBP3L FBXL13 NEMP1 SNX13 DNAL4 NUMBL SPEF1 CIMAP1A CLUH FGFR1 TBC1D5 SLC25A24 TBCCD1 FDPS STIP1 CTC1 DCUN1D5 TRIM65 DLX4 KANK3 AXDND1 TPRN DNAAF1 DBI TTLL13 NAA30 PHYHD1 ADCY6 SLC25A34 MAN1A2 FANCD2 ETV1 DLL1 ELAVL3 DAGLA CDK5RAP3 PIF1 LYPD6B SOWAHA SPEF2 KLHL22 AGR2 TTC39A HTT TTC6 ADRA2C HMG20B CDKL5
Column: elife01439s001.xls-RFX2_rnaseq_chip_DirectDE_final-ENSG_ID

Genes (24): TTLL9 CEP57L1 TTLL13 CEP68 TMEM67 TUBB4B TTLL5 CEP164 DVL3 TCTN3 CEP112 BBS2 TTLL7 BBS4 CC2D2A PRICKLE3 TTC29 MAP7 NPHP4 BBS7 FZD6 TUBB4A SPEF1 RPGRIP1L
Column: elife01439s003.xls-1A_Ciliogenesis_genes-Supplementary_File_1A
Caption: complexes, as well as the IFT-A adaptor tulp3 (Mukhopadhyay et al., 2010) (Figure 2B; **Supplementary file 1A**)  (A) Rfx2 target genes controlling ciliogenesis. Target genes are listed by gene ID. Column 2 displays log2-transformed fold-change for each genes between control and Rfx2 morphants (green for down-regulated, red for up-regulated). Column 3 displays the adjusted p-value for differential expression after multiple hypothesis testing correction. Columns 4 and 5 display the numbers of RNA-seq reads (not normalized) for control samples in each of two biological replicates; columns 6 and 7 show the number of RNA-seq reads (not normalized) for Rfx2 morphant samples in each of two biological replicates. Column 8 provides the peak fold enrichment for Rfx2 binding sites relative to the GFP-only control ChIP; Column 9 is the false discovery rate (%) of Rfx2 ChIP-seq peak calls. (B) Rfx2 target genes controlling cilia beating. Target genes are listed by gene ID. Columns are as per Supplementary file 1A. (C) Rfx2 target genes related to Slit/Robo signaling and neuronal migration/morphogenesis. Target genes are listed by gene ID. Columns are as per Supplementary file 1A.DOI: http://dx.doi.org/10.7554/eLife.01439.027

Genes (22): DNAH7 RSPH10B DNAH2 RIBC1 DNAL4 DNAH5 TEKT3 SPEF2 SPAG17 EFHC1 DNAH8 MNS1 DNAL1 DNAH3 PACRG HYDIN TEKT2 RSPH3 NME5 DNAH1 RIBC2 ROPN1L
Column: elife01439s003.xls-1B_Ciliary_Beating_genes-Supplementary_File_1B

Genes (5): NTN3 SRGAP2 SLIT2 DAG1 PTPRD
Column: elife01439s003.xls-1C_Neuron-related_genes-Supplementary_File_1C

Paper: PMC3889689
